Paper: PMC8483343
Source: Rummagene, which extracts columns of genes from supplementary tables. Genes are given as human symbols even where the study used another organism, and not in the table's order.

Column: ppat.1009947.s004.xls-工作表1-Symbol
Caption: Fig 2A, and the information of AR to the human genome is shown in **S1 Data**  Identified AR peaks in human genome (hg19).(XLS)  Click here for additional data file
Genes (114): RNF32 BASP1 DACH1 DLG2 TMEM132C KCNQ3 CARTPT NDUFV1 ZNF565 FAM76B HRNR PSG11 GALC IRAK2 RHOU RCOR3 CHRDL2 EEF1A1 CAMK1G VAV3 RNF187 PLEKHG4B TMEM242 DNAJB6 NUPR2 OPRL1 NOTCH2 NBPF8 PREX1 TOP1MT PTPRN2 IRS4 OR56A1 UNC93B1 KRTAP5-6 USP17L11 SMYD3 ANGPT1 NBPF1 EPHA2 SH3RF1 MYO1D FLG HFM1 TP53TG3B CDH8 SBF2 MTDH ZNF595 NID1 SSR2 ANKRD11 DPY19L3 RUMY3 PPIAL4G FCGR2A ATP2B2 TERB1 TGFA SLC22A10 PID1 PARP16 POLR2J3 UNC45B C1QTNF3 DPP6 HABP2 PLGLB1 TGM2 MROH5 CEP170 TERT GNAL NBPF10 IRF4 SULF1 DPP3 DHX40 LMCD1 CCR4 INSIG1 IQSEC1 FLT3 PMF1-BGLAP ZNF875 LAMP1 CCT8L2 MUC6 FAM86B2 RGS9 CBX4 GOLGA6L6 ZNF706 FRG2B SLA2 PRSS58 PRDX6 ARL4D CWH43 FRG2 DUX4 MMEL1 RNF213 PHLDA2 FCGR2B MUC5B TBC1D3F H2AC12 ANKRD30BL DHX36 PRUNE2 SEPTIN14 UBAP2L TPTE

Column: ppat.1009947.s004.xls-Sheet1-Symbol
Caption: Fig 2A, and the information of AR to the human genome is shown in **S1 Data**  Identified AR peaks in human genome (hg19).(XLS)  Click here for additional data file
Genes (13): TBC1D3F EEF1A1 DUX4 PRDX6 NBPF8 MUC6 UNC45B DPY19L3 NBPF1 RNF213 UBAP2L USP17L11 CBX4
